Paper: PMC5331116
Gene lists read by software from the paper's tables and supplementary files (Rummagene). Names were converted to human gene symbols, whatever the organism studied; row order is not kept.

Column: v1.xml-Table_1-Meta-analysis_Procedure_B
Genes (11): ABL1 RORA TLN2 COL26A1 IL4R HS3ST4 SRL GABRR2 TUBA3C PXDNL TRPC4

Column: v1.xml-Table_1-Unnamed_4
Genes (11): COL26A1 ASTN2 EMSY HLA-B APOL3 ALOX5AP GLRX3 ITGA2 ST6GAL1 LMCD1 KLF7

Column: v1.xml-Table_1-Unnamed_7
Genes (8): ZNF598 HLA-DPB1 ZNF804B CACNA2D3 AJAP1 PPP2R1B ANKS4B PTPRD

Column: v1.xml-Table_1-Unnamed_10
Genes (10): HLA-DPB1 ELAVL2 ANKS4B RFK CACNA2D3 PKNOX1 KCNIP4 DOK6 TLN2 CAPN13
